Source: Rummagene, which extracts columns of genes from supplementary tables. Genes are given as human symbols even where the study used another organism, and not in the table's order.

Genes (6): MCM2 MCM3 MCM4 MCM5 MCM6 MCM7
Column: BSR-2024-0430_supp.pdf-3-Unnamed_0

Paper: PMC11461181
